Source: Rummagene, which extracts columns of genes from supplementary tables. Genes are given as human symbols even where the study used another organism, and not in the table's order.

Genes (6): CDKN2B, MYC, SERPINE1, CCND1, MECOM, ITGA1
Column: cas0106-0929-sd2.xls-Sheet1-Unnamed_1
Caption: as described previously.14 The sequences of the primers and probes used are shown in **Table S1**

Paper: PMC4520646
